Paper: PMC7508850
Gene lists read by software from the paper's tables and supplementary files (Rummagene). Names were converted to human gene symbols, whatever the organism studied; row order is not kept.

Column: 41467_2020_18618_MOESM4_ESM.xlsx-SuppData5-Unnamed_3
Caption: Supplementary Data 1-6
Genes (43): MBTPS1 UXS1 SMIM3 TCEA3 TPST1 PIP4K2A AHRR GNG12 ANPEP DHRS3 CLDN7 GPRIN3 SLC2A1 ATXN7L2 TIE1 PSMA7 CSRNP1 HIVEP1 ZNRF2 PPP1R15A PRSS23 SPIRE2 DHCR24 IL36R POLK RUBCN NFE2L3 SBNO2 ARID5B NOTCH1 ATP9A VMP1 RBM26 KLHDC8B MSH2 LRP5 SLC24A3 RHOG TNFSF10 HTT CYSTM1 ETV6 RIN3

Column: 41467_2020_18618_MOESM4_ESM.xlsx-SuppData6-Unnamed_3
Caption: Supplementary Data 1-6
Genes (23): CDC42BPB FBRSL1 COL23A1 PRRT1 NLK ARMC7 SYNJ2 ITGA2B RNF150 TMEM39A CALHM1 CFAP251 RAD52 TELO2 KIF1C PIK3R6 DYNC2I1 ZNF267 TBATA CHMP4B PIK3R2 EXOC3L4 NOTCH4
